Source: Rummagene, which extracts columns of genes from supplementary tables. Genes are given as human symbols even where the study used another organism, and not in the table's order.

Genes (2150): SACK1B TECR TRRAP PTPN23 ACTR3B HSP90AB1 HMBOX1 YTHDC2 IPO9 DDX51 NCKAP1 MEIOC EEF1A2 RPA3 UCHL5 KTN1 NIFK NDUFS2 CDS2 UTRN GAK ALDH18A1 IMMT EIF2S3 MTCL1 KRT10 PALM2AKAP2 PPP2R2A PPP1R9A GIGYF2 SACK1D RPL3L POTEI PUF60 WARS1 PSMD3 STARD3 KRT2 SYNE1 LTA4H KLF16 PSMB2 MRPL9 RAD23A SAFB RPS26 ATP2A2 LZTS3 TWF2 TXNL1 MRPL13 PES1 SUB1 VPS35 NOL6 NUP155 ARHGDIA TUBB4B RRP12 SRRM2 RHOB WDR43 PRKAR2A SEH1L IGF2R DIDO1 DMTN SMARCA4 PLEKHG1 UBA1 LIMD2 H2BC21 PATL1 SART1 SRCAP XIRP1 LMO7 PFDN5 ABRAXAS2 HLTF UQCRC2 APPL2 MRPS25 IMP4 LMNB1 PPM1G RNMT SMPD4 SNRNP200 KRT9 ATAD3B GSTO1 LLGL1 RPL37A NAA10 HECTD3 GDI2 RC3H1 CPVL ADD1 COQ8A PGD PDIA5 HADHB MYO9A RPS3A RANBP2 ARL3 DNM1L CAMK2D RPS12 CIAO2B RPL10A GARRE1 CTR9 GNAS DBNL SEC61A2 FKBP5 PHB2 CORO2A G3BP1 SLC3A2 CDH2 MLH1 BCAS2 RPL13A RPL23A MICAL3 KPNA3 CLTA ESD UBN2 SSH2 NPM1 MTA3 PRPSAP2 FLNC TPX2 AFAP1L1 POLDIP3 GANAB PSMD6 SPNS1 TUBB2B CLINT1 ABT1 AIFM1 PAPSS2 LMAN1 TRIM37 PSMD11 RPL6 CTSD LONP1 SERBP1 SMC4 ARPC1B INCENP ANXA6 GID8 TSR1 MDC1 AIMP2 EEF1D YWHAE CAPRIN1 GFPT1 CPNE3 TIMM21 CPSF6 HOXA5 FBL GPD2 SUPT6H MRPS22 RRAS2 MIB1 TCERG1 CCT5 ARHGAP32 PSMC5 SIPA1L1 MTMR1 CAV1 RPS25 DYNC1H1 CLIC1 LETM1 RPL28 PPP1R10 ARHGEF11 KRT80 SNU13 EEF1G CORO1B HEATR5B SRP14 PSMA7 PNO1 MMS19 HSPA6 HADHA CDK12 WDR75 WDR5 ATP5MK LARP4 RTRAF PSMC3 DNAAF5 IQGAP3 STRN CDCA8 RAD21 MCM2 TIMM50 TASOR TPR EIF2A MYO1C DEK SHROOM2 TAF2 DST CS DARS1 PWP2 RPLP0 PDHB PAWR DDX18 CCDC8 CIT NPEPPS RPS17 IGF2BP1 MAGT1 RAB32 NR2F2 RFC4 PTBP1 H1-4 PDCD6IP PDLIM7 TOM1 NIP7 SLC25A12 MRPL41 MKI67 F5 SSB PRDX1 EMG1 DCAKD ERLIN2 DHX36 SUPT5H USP9X DNAJA3 LATS1 SMC2 TUFM ATR MRPL4 SRP72 CCNT1 DHX37 GRSF1 AGO3 FGD4 TANC1 TMOD2 TPM4 BAG5 LCP1 NCKIPSD CNDP2 FAM120A PUM1 IRF2BP2 IKBKB CNP CUL4B MYO3A KAT2A GNL3 THADA ZFR DNAJC10 CXADR PPIB POLR2E LUC7L YTHDF2 TTF2 RRM2 SPART RPS5 HSPA4L SLC25A19 STRN4 SH3BGRL3 ELP1 DDX46 PPIL3 SNRPA ESRRA MCM7 CACYBP SUGP2 GAPDH PCMT1 DRG1 AIMP1 TRIO JUP MAP1S NDUFA9 PRPF19 USP10 FMNL2 SSR4 ACAT1 ZNF629 RPS9 CBX5 MTR SRSF1 XAB2 RNF2 NOC3L RPP30 SLC16A1 TTC28 PELP1 BRIX1 AMOTL1 PDCD11 COX6C GADD45GIP1 XRCC6 SMAD4 SDHA RTF1 GNAI3 LMNA ENO1 BAG3 SPTBN2 CCT3 ZC3H11A BMS1 NME2 FANCI ATXN10 RBBP4 DCD CDC5L PLEKHG3 ATP5PO AAMP POLR2A RAVER1 RPS28 SLC25A17 PSME3 TMED2 ESYT2 SLC25A5 RBMX PBRM1 HSPA5 PLEKHA7 SLC25A11 RPS4X PROX1 FYN LARS1 SEC23A PSMC4 PA2G4 ATP5PD CISD2 OPA1 CRIPT TRIP12 RPS15A MAGED2 NDUFS7 WDR77 ARHGEF17 MRPS27 JAK1 ATM CBX1 EXOC6 MED23 WDR11 HEATR6 GLIPR2 CPSF4 ELOB XPOT COIL ANK2 RBM28 IARS1 RAB7A WNK1 UBE2L3 SLC25A1 TTK EFHD1 MELK RNF41 EDF1 CTPS1 MRM3 RPAP1 TUBA8 YTHDC1 KRT74 NIPSNAP2 WDR12 NDUFV2 CAD SMC1A RBM8A SSBP1 PPIA EIF2B4 AATF NDC1 PURA MVP ANKRD17 MRPS31 RPS10 ATP2B1 MAP2K3 PYGL CAMSAP3 POLR1B APAF1 PHF14 NBAS PRKAB1 ARPC1A NUCLEOLIN ACTN1 CCT4 TBC1D2B SLFN11 NBN CFL2 TRA2A SERPINB2 ANLN MRPS7 PSMA1 SEC24C CASK NSDHL SEC23B CHSY1 DENND2B YWHAQ DNAJB1 P3H1 ATAT1 EMD MYO5A HLA-B DSP MYL9 TJP1 SIPA1L3 EIF4E2 PSMC1 ARF4 NOL10 NOP53 RFC1 PSMB1 RPUSD4 TES IDH1 AP2B1 IPO5 NOP2 IPO4 NXF1 ZNF687 NOSIP TRIM28 VAPA POTEJ PRKRA POR STK4 GPATCH2 DMAP1 NOC4L ARPC3 DDB1 CTNND1 NOP58 RBM14 REXO1 RPSA AP3D1 RRP1B OCIAD2 DDX21 FTSJ3 RBM27 KIF11 LRCH3 MAP1B TTLL12 MAT2A RPL19 OSBPL8 PRDX2 ABHD12 MARK4 ADD3 RPL7 PLK1 SENP2 SURF4 WDR26 ABR DIPK2A SNRNP40 TMOD1 MRPS26 FLNB SPCS2 PRP4K ABCB7 TEX10 STAT3 DNAJA1 ITPKA VDAC3 DIAPH1 TMED10 KIF22 CAPZA1 NOP14 RPS11 KPNA2 RPL35 ATXN2 ILK EPN1 CLIC4 SPICE1 RPF2 PSMD1 KIF2A CD2AP RAD50 ELOA TCEA1 TCF20 DICER1 RPL23 VPS33A NTPCR MDN1 ANXA1 EXOSC6 SDHB SFSWAP INPP5K AP3B1 USO1 MCCC2 ETF1 DDX24 LLGL2 TUBG1 DDX41 KMT2A DGCR6 TMX3 VPS51 NSRP1 ZYX EP400 KIDINS220 HMGB1 LRRC59 UMPS THRAP3 MYO1B DSC3 MYO1E UTP14A PDIA4 GNB1 TOP2A MED24 CHAMP1 DNM1 RPL4 RHOT2 PCNA CALM1 PPP2R1A LRRC40 PDCD5 IST1 ERH RPL37 RP2 RACK1 TPI1 SNRNP70 EBNA1BP2 GPX4 VCP TCOF1 SCO1 RADX AFF4 CSTF3 NCAPH APC TKT ARHGEF2 KHDRBS1 PTK7 DYM MRPS28 MYH14 AHCY RAB3GAP2 SKIC8 ZNF638 TRIP13 LTN1 NUDT21 MTREX DDOST SF3A3 RCN1 MRPL36 CUL1 EXOC2 PFN1 TXNDC5 HAUS6 GNPAT SFXN1 KIF14 PSIP1 TNRC6B RBMXL1 ANTXR1 DLG1 PEX14 PHIP SON PRPF40A BOP1 CSRP2 GTF3C5 LAMTOR2 CNN3 FMR1 UNC45A ARGLU1 DYNC2H1 HRNR SRP9 SMARCC1 RAE1 TPM2 MTCH2 ALDH7A1 PPP1R12C RPL26 ZMYND8 SEC63 PPP3CA OSBPL10 HACL2 GK UBR4 EED MCM4 UHRF1 RCN2 PLS3 GPHRB YBX1 GTF3C4 SART3 ZBTB5 GRWD1 XPO7 CCNY PSMA2 NEMF SEPTIN7 TUBB6 MTA2 GTSE1 CACTIN TOMM40 SP100 NCAPG2 TAF15 KPNA4 CHD3 CNOT2 H2AC20 NCLN UTP20 ZC3HAV1 ILF2 TRMT6 CRKL U2SURP PEBP1 RUVBL1 SEC13 MATR3 MBD2 PANK4 KIF1C VPS45 LZTS2 MAPRE1 AMOT SEC61A1 GHITM OTUD7B DPM1 MAP7D1 GSR SEPTIN6 STIP1 LIMCH1 RPL34 CSRP1 VDAC2 DOCK7 MORC4 MRPS30 COASY GATD3 URB1 SRP68 NDUFS1 TCP1 ZNF318 PRRC2C SEC61B KRT5 STRIP2 OCRL SET TTC7B SETD2 ATAD1 RANBP1 CSNK2A1 SF3B2 PARD3 PTPMT1 INA PKP4 FASTKD5 COPG2 TOP1 SNX9 CCDC86 NDUFA5 BAIAP2L1 CNOT9 EIF4G3 ZNF185 EPB41L2 SIPA1 MTHFD1L BZW1 SEPTIN8 EHD1 PCID2 PKP3 GOLGA2 PSMB3 RPS18 DDX50 RPS15 PFAS ANKFY1 TWF1 MYL6B EDC3 TLN2 ZNF598 ARHGEF7 SNRPE BZW2 EXOC7 EDIL3 TLCD3A SF1 CXXC1 BCAP31 FARSA NUBP2 OCIAD1 KHSRP ACAT2 ZNF444 FOXRED1 RBM15B H2AC25 HNRNPM TNRC6A SNW1 EIF3G TJP2 UBA2 MCM3AP KRT17 TRAF7 AGK AIF1L EIF3CL UTP18 EIF3E TM9SF3 AP3M1 HNRNPL FECH ADAR ETFA RBM22 PLOD2 PGK1 CFL1 CDK5RAP3 PITPNB NUP85 ERCC3 LDHB GTPBP1 EIF2B5 DDX23 HNRNPH3 SNRPD2 PYCR2 DKC1 TBCB SRP54 MIF TAB2 PSMD13 NEFL BARD1 MYBBP1A SEPHS1 RBM4B DDX6 PLEC SIN3A ELAVL1 ACTN2 ECD ACTN4 HACD3 RPL8 HSD17B12 PLRG1 ALYREF NDUFS3 EXOSC9 PSMA5 SHROOM3 POLR3A MOGS PPP1CB NOL9 PISD NUMA1 VARS1 RPS6 MFN2 RICTOR PIP5K1A NUP205 ABCF1 HUWE1 TRA2B YARS1 MYLK ABCD3 NAT10 CUTA KDM3B ACSL4 ARHGAP17 PRIM1 MOV10 ARMCX3 PEAK1 CIRBP POLD1 RPS27L SLTM MAP4 ATP5ME IFT172 KDM1A DDX54 PPP2R5D ENAH RPS14 DCTN1 MAP2K2 EIF4A1 MIMS1 RALY ACTR1B GLRX3 CRTC3 PRRC2B SIPA1L2 CERS1 KRT6A SF3A1 SNIP1 USP11 ARPC5 RPL31 POM121 CDC50A RPS3 SLC25A3 BAG4 CSTF1 DNTTIP2 SRRM1 HDLBP U2AF2 HNRNPU MAP7D3 ALKBH5 TRIP6 NSUN2 GMPS SMARCD2 SMCHD1 UTP6 MPRIP NF2 CSDE1 SPAG9 CLTC EZR CHLSN HSPD1 GOT2 MYO6 KIF13B POLR2B MFGE8 TMEM43 EEF1A1 PRRC2A ENTR1 SRSF5 ANKHD1 ARID1A TMOD3 MARCKS CDIPT FXR1 TUBA1B KIF23 DNAJC7 GLUD1 NDEL1 ACO2 RPL24 HSPA1A PRDX5 RPL36 TFIP11 TPM3 MSH6 STRBP PFKL RPL32 NARS1 CAPNS1 CAPN2 SUN2 KRT14 MRPS9 HNRNPR DOCK8 INTS5 TMEM205 GEMIN4 GET3 MYO1D PPP1CA CCAR2 DPYSL3 DCAF7 SRPK1 KRT19 NUP160 EPHA2 QARS1 PEX5 SLC25A10 KRT1 RPS19 MRPL17 KPNA1 SLC25A13 TALDO1 NUP188 WDR3 MRPS18C MRPL3 SMARCA5 AHCTF1 NOMO2 NCBP1 STRAP BAG2 SNRPC C1QBP SMARCAD1 MYH9 NUFIP2 CCT2 PRKACA RAB5B DSTN DIAPH3 UBXN1 LEMD2 CCDC50 KRT18 STAT1 CORO1C IGF2BP2 ITCH HSPA9 PARP14 MDH1 TUBA1C SSR1 PPA1 KMT2B PRR11 ATP5MF GAS2L3 ARMH3 PSMD10 TUBB2A CRACD HDAC2 IPO7 MYL12A LRRFIP2 CCDC47 WASHC4 XRCC5 SF3B1 FKBP4 UBR3 GSTP1 ANAPC5 CDC20 PAICS SMS INTS6 CIP2A KIFC1 CREBBP USP7 FSCN1 TMTC3 ASCC3 API5 WEE1 NUP98 TDRKH CTTNBP2NL SUMO1 CCT7 LTV1 WIZ ARPC2 NUP214 TRMT2A ACACA RPL10L PCYOX1 DYRK1A TOLLIP ANK3 DCTN6 PGRMC1 LRCH4 KDELR1 ZMYM4 PDZD11 TBC1D9B ATP6V1H DHRS7B G6PD VAPB HCFC1 ARPC5L SENP3 CALU GOLGB1 HNRNPA3 APMAP PDCD6 RAB10 CTSB GPATCH1 DNAJC13 TXNRD1 BCL7C MYEF2 EIF2S1 USP39 EXOC4 CTBP1 NKRF NELFB EIF5 KIF20B CNBP TOP2B DDX42 DAZAP1 PARN PPP6C SEPTIN2 GNA11 NUP54 LIMA1 GART ITPR2 MBD3 NCAPG DHX15 ACTG1 COBL TCF25 AAR2 ATP5MG IK YWHAH TLE3 SEC11A RPL18A HNRNPD SETX ACTC1 RIC8A AP2M1 NUP107 IRS4 CDCA5 ADNP NAMPT CABIN1 MARS1 OXSR1 C2CD5 ARF6 FARSB PFN2 RFC3 PLOD1 CDC42BPB NEXN CDK1 TMEM33 TOE1 TRIP4 CSTB DDX28 LRCH1 RBM5 TXNDC12 UBR5 EEF2 VDAC1 TOMM20 MAP1A PARP1 ARHGEF12 PLD3 AP2A2 AHNAK QPCTL MFAP1 COPB2 PSMC2 ATP5F1E RALA DNAJC11 DHX40 SF3B3 HSPA8 DAPK1 TUBA1A OTUB1 CRYBG1 SACS DDX5 RAB1A PLEKHA5 SMARCC2 STUB1 NUP133 ZC3H4 MRPS11 PDIA3 METTL17 TUBB CAVIN1 KIF7 ADH5 AURKB ATIC FLG ARF5 COMMD4 FARP2 GJA1 MCAT DOCK6 HSD17B10 CKB PPP1CC AKAP12 ACOT7 RBM15 SETD1A XPO5 RPA2 BRPF1 ASF1A LIN28B MYO5B NUDT16L1 OXCT1 EIF3L PABPC4 CEP170B ATP1A1 CALML3 WDR18 PALS2 SLC4A1AP MRTO4 CEBPZ DDAH1 COMTD1 POTEF MTA1 PRDX4 LMF2 EEA1 CKAP4 MARCKSL1 HOXB9 AP2A1 SNAP47 ZKSCAN8 GTF3C2 ALDH3A2 SRSF10 HNRNPH2 CDC27 NOM1 EPB41 DCTN3 NME1 BCR KRT16 RBFA SAR1A NDUFA12 SFPQ TOMM7 GEMIN5 SCAF11 SHTN1 CALD1 S100A11 XRN1 TAGLN2 MON2 PAFAH1B1 MICOS13 ERBIN RPS20 SNTB2 RBM42 USP15 RING1 ST13 LEMD3 SYMPK HSP90AA1 ZCCHC8 PIK3C3 SMG6 MYO18A RPL5 CAP1 RPRD1B YKT6 SPTBN1 PPFIBP2 SLC2A1 YWHAZ DYNC1LI1 DHX16 EIF5B MTMR2 WRNIP1 NIPBL ARF3 RPL22 RAD51C EIF4H CENPV DHCR7 RPS27 DCXR RAB5C DNMT1 MACF1 CDKAL1 RPL14 NCOR1 GMDS FBXO7 TUBB3 HNRNPUL1 TUBGCP2 G3BP2 EXOSC10 ASPH TLN1 ZC3H18 DDX3X EXOC5 WDR33 PSMD12 SLC35B2 GALK1 OGA EIF4A3 PDXDC1 LRRC47 H1-10 EIF2D ARHGAP35 CAND1 ELAVL4 SNRPB PIK3C2A TBL3 ATAD3A RPN2 IMPDH2 HMGB2 CYC1 EPB41L3 WDR36 ALG12 PSMD14 SND1 PTPRG NAP1L1 DLAT UPF3B YES1 TMEM97 COX15 ATP12A AP1M1 MAP3K7 MYO5C NANS SCIN YWHAB ATP6V1A SVIL AKAP13 PSMB4 NCAPD3 OLA1 FASN TNPO3 RTCA RPS27A CEP170 GOSR1 NRM EIF3B RHOA LUC7L3 MTCH1 GPI ACTR2 STT3A MCM5 ESYT1 NOP16 CDC42 PGM1 SRSF7 RNF213 PPIE SPTAN1 IFI16 PPFIBP1 MAP7 SACM1L P4HA2 MSH2 OAT SMC3 HK1 RPL18 MAPRE2 SPEN GTF3C3 LUZP1 RBM3 NKD2 PPP2CA COXFA4 BRAT1 SFXN4 CDC23 MAZ NOP56 CFAP97 SRSF6 KCNH2 ACLY VCL HNRNPLL CPSF2 AARS2 PARK7 NSF SPAG5 DHX8 ILF3 NT5DC2 PDS5A PRPF4 RPL30 KRT13 ATP5F1C PHKA2 PGM3 CANX POGZ SRSF8 GPATCH8 RAD23B MRPL24 MDH2 KCTD3 UBE2Q1 H1-2 SSRP1 PPP6R3 RBM4 ADRM1 RPS7 RCC2 PRPF8 MRPL15 MRPL47 ZNF574 PPM1F PTCD3 NUP93 YME1L1 LRRFIP1 NUDC PPIG OGT XPO1 GPX1 CPSF1 COMT CAND2 ACIN1 SATB1 NEURL4 GARS1 SNRPD3 RABL6 IRAK1 PRPSAP1 H2AX STOML2 GSE1 TUSC1 PALM ARHGEF1 CTNNA1 COX4I1 SRSF9 ZC3H15 TRAP1 DNM2 MAD2L1 SLIRP AKAP8 GNAI1 HDAC1 HNRNPH1 CKAP5 EWSR1 HNRNPC DDX17 SMARCA1 DHX30 CHCHD6 EXOSC2 SAMHD1 EIF4B EIF5A GXYLT1 SGPL1 ARMC6 MSI1 UTP11 VKORC1L1 PRDX6 EFTUD2 HPRT1 SEPTIN9 ZNF644 EIF2S2 MRPS34 PRPF31 SF3A2 AURKA PCBP1 RHOC PLS1 PMS2 POLRMT RECQL GBF1 GTF2I WASHC5 PPHLN1 CBX8 SYNE2 DGKE UBE3C ACTR3 CSE1L GALNT2 TAF6L RPL3 CSNK1A1 GNAI2 ARL1 NOLC1 CNOT8 RPS24 CPSF7 RPS23 RPA1 BTAF1 MRPL16 PFKP TBCD CTNNB1 CUL7 MYL6 DDX20 ITPR3 GNB3 AASDHPPT LYN U2AF1 DYNLRB1 TRIM26 CUL9 KIF4A UTP4 GTPBP4 SYNCRIP PGAM1 CSNK2B FLYWCH1 SPECC1 P4HB HDDC2 RFC2 ABCE1 SELENOH RPL29 TMED9 CLASP1 TMEM160 COPA ATP5F1B CCT6A RNPEP GSN CD109 SLC25A4 THAP11 TTC27 SSR3 OPTN CORO7 SMARCD3 NUP88 MACROH2A2 RAI14 DCTN4 GATAD2B MORF4L1 MRPL40 HSPA2 RAB11FIP1 NF1 BUB3 SMC6 ACSL3 MTOR CALR PTDSS2 MAPRE3 SDCBP PPIL1 DGCR6L CBX3 PSPC1 HNRNPAB SAMM50 EIF3A KIF2C PRKDC LDHA FARP1 PSMC6 RANGAP1 PRDX3 SMU1 HBD MRPL11 GIPC1 SUPT16H PAF1 BYSL LGALS3BP CCT8 BASP1 RNH1 DSG2 RUVBL2 NUP210 HSPE1 STAG2 ITGB1 FGF2 KRT222 ATP6V0A1 DVL2 DYNLL1 FHOD1 DLG5 RPL17 PDIA6 LSM14A MRPS10 CHERP PRPF3 PSMD8 LAS1L RPS16 FTL C19orf47 DIMT1 DYNC1I2 CTTN RSL1D1 ACAP2 ACOT9 CYB5R3 SLC35E1 MGST3 ZNF512 LBR SKP1 RAB6A ANXA5 SKIC2 TOM1L2 MSN HNRNPUL2 SH3BGRL2 KRT8 SNRPG C19orf53 RPL36A TIMM44 NUP153 DDX49 CUL2 ACTL6A MRPL28 CHCHD3 ZMYM3 EMC1 PPP1R13L HEATR3 CAPZA2 PTRH2 NFKB2 PATJ UPF1 SNRPA1 VPS26A ABLIM1 RMDN3 TNKS PHB1 ITPR1 PDLIM1 THYN1 TP53 EIF1AX EPB41L5 IPO8 LAD1 MRPL12 COG5 RBBP7 RAP2C RACGAP1 HADH GRB2 RARS1 RPL35A NDUFA13 RPL11 MAIP1 PPP1R18 CAPZB BUD31 STT3B KPNA6 SSH1 RPL12 TSC1 FKBP3 VIRMA TUBGCP3 RPL7A PKP2 KPNB1 XRN2 CARD10 ACTR10 NIPSNAP1 SUMO2 RAPGEF6 ATP5F1A PRPS1 CLPTM1L HMGA1 PPP1R12A COX5A SAE1 H2BC12 PREB PFKM DDX39B VPS29 PARL MCM3 COPB1 DMXL2 DNAJB6 ECPAS ZNF592 RPN1 VPS18 LARP4B SEC62 EIF3D CKAP2 EPRS1 ALDOA AKAP17A GLO1 MAGED1 OSBPL11 RPL27 RBM39 PRC1 MAGI1 LUC7L2 MCM6 ESRRG MPP7 PHF8 ANKRD28 TELO2 RAB11A PHGDH LSR IRF2BP1 USP6NL HNRNPA0 NSA2 MYO19 STK26 FLOT1 SDF4 RPL38 SAMD4B TMPO RPRD1A DDX1 EIF3I RNF113A PHLDB2 UGGT1 DENND2A DUT RINT1 TRIOBP NEDD4L PKM GNB2 ITPRID2 PSAT1 SEC31A SLC25A6 NAP1L4 SPIRE1 PSMA6 SENP1 AFDN DBR1 VIM IQSEC1 CEP55 CUL3 ZNF146 WDR1 CYFIP1 EML4 FUBP3 MRPS35 LRPPRC CDKN2A ARHGAP11A RPS2 RPL15 SRM RFC5 MRPS5 TXNDC17 HNRNPF STK39 MISP3 LRBA UBAP2L PUM3 LPGAT1 CPSF3 PPFIA1 SNRPD1 STAU1 EIF3F BAZ1B COPS2 SRRT DBN1 SORBS2 MTPAP MARK2 DDRGK1 RPS13 TBC1D10B CD2BP2 MARK1 COQ8B RDX RBM18 RAD54L2 INPPL1 WDR46 FUS RBM10 IDH3B PDCD2 PTMA HBS1L ASCC2 LPCAT1 COPE NCAPD2 PALLD SCO2 CDK9 BTF3 MYH10 LRCH2 PAXIP1 MAGOH HNRNPA1 EIF2AK2 ITPKB SMAD2 DDX47 ACTR1A FIP1L1 LIG3 NONO SRPRA ACTBL2 THOC2 TNPO1 BLVRB RBM25 KARS1 NLE1 RPL27A KIAA1671 MRPL37 SYNPO CYCS TNKS2 RELCH MYO9B SERPINH1 CC2D1A PGRMC2 UFL1 RPS8 ARCN1 TPM1 DNAJA2 SEC24B POLD3 SNRPB2 UTP15 ME2 SLC25A24 HMGA2 RPLP2 SARS2 RAF1 MED1 EEF1B2 HEATR1 TARS1 GSK3B MAP4K4 ATXN2L CDC42BPA IQGAP1 BCLAF1 ARPC4 GTF3C1 AKT2 KIF20A ANXA2 NXN REXO4 CORO2B PSMD2 MACROH2A1 HNRNPK SYAP1 HIRA FEN1 PRPF6 WAPL MSI2 EXOC1 H2AZ2 NOC2L AP1G1 PDS5B LARP1 SHMT2 SAP18 SH3BGRL SCAPER EIF4E CKAP2L CSTF2 TRIM27 HSPH1 TFAM MRPS23 SRSF4 PRMT5 ZNF512B TMEM126A KAT7 AQR ACAA2 RPL21 H1-0 ABCF2 TPRN ELOC FRYL INTS1 AFG3L2 DIS3 SRSF3 GNA13 FLNA EDC4 ATP5PB HSPA4 RTCB CHD4 NOL7 CLGN SURF6 YWHAG UBXN7 MTDH CNOT10 PRKCSH KLC4 FHL1 RPL13 KDELR2 TBL2 FXR2 FKBP8 GNL1 CHTF18 MYO10 LMAN2 MRE11 ZNF326 RAB9A NDUFB10 HOXC6 FN3KRP SNX6 IGF2BP3 PABPC1 KIF5B RAN HSP90B1 RDH13 CSNK2A2 KNTC1 DYNLL2 APPL1 MYL12B PGAM5 JCAD H1-3 ERF MYH11 FLOT2 PROSER2 ANAPC7 YBX3 SCAF8 SPCS3 HYOU1 SKIC3 FLII RAP1B HERC2 TOR1AIP1 DCTN2 PPP1R12B MYO1A PACSIN3 PHF6 SHKBP1 DHX9 CNOT1 TOPORS EIF4G1 CYFIP2 HNRNPDL UACA FAF2 DNAJB11 EFHD2 PTDSS1 PCBP2 SARS1 PNP TXN EIF6 CDC73 SH3GLB1 AHSA1 PPAN COPG1 CSNK1D TRIM25 DDX39A EIF3H ARAP3 GPS1 HP1BP3 WDCP YTHDF3 USP5 CNOT12 CRTAP PDLIM5 NDUFA10 RAB35 HNRNPA2B1 CGNL1
Column: mmc1.xlsx-Run_1_-_Raw-Gene_Symbol

Genes (2028): SCAF8 HDDC2 CSNK1D KRT222 MRPS22 MON2 RPL30 MTHFD1L RPL27 EIF3B SEC61A2 KIF11 MPP7 DNAJC11 HSPA9 CD109 SYAP1 EDIL3 EIF3F NANS LRBA NUDT16L1 UBE2Q1 HADHA C1QBP SPNS1 DYNLL2 RPL31 RPS16 RPL35 DLG1 CAPNS1 RPS24 ERH PPIA PRDX1 PDIA4 COX4I1 OSBPL11 PAFAH1B1 RPL3 MYO1D VIM STRN DDX20 SEC31A CSNK2A1 INA RFC3 SAMHD1 RAB35 CPVL SNX9 PFDN5 EEF1A2 IGF2R PACSIN3 IQGAP3 MYO1A MYO18A DSC3 ERCC3 ACTN1 VDAC3 NUP93 ARHGEF2 MYO5B CACYBP SPTBN1 PATL1 SRP9 HSP90B1 SLC35E1 UTP6 NDUFS2 MTDH PFN2 CD2AP TOLLIP NCAPH SRSF6 SEPTIN2 UTP18 MELK DSG2 LMNB1 HK1 CDK5RAP3 IGF2BP2 LUZP1 CLINT1 MRPS28 USO1 VDAC1 PDIA5 SDF4 NUP210 SYNPO ANK3 PDZD11 ACAT2 ATP6V1H RPS10 PPP2R5D CSNK1A1 RPA2 RBM18 HLA-B TIMM44 RPS6 GSR TNKS EIF3I KMT2B AP2M1 CEP55 SLC25A6 PCID2 PPP6C TIMM21 MYL12B UBXN7 RAD21 CYFIP2 TRIP12 ACOT7 TRAF7 MRPS31 SP100 SUGP2 SON RPS14 TELO2 KIF4A CDC42BPA CIP2A ELOA ACTR2 MAGED2 ACIN1 DDB1 PFKM ADNP BAG5 KNTC1 ARPC5L GTF3C5 RPAP1 DIAPH3 TAF6L MAPRE3 EIF2A NOP2 SMC4 CBX8 ITPKA ZC3H4 CFAP97 FASN ASPH CGNL1 MAT2A SLC4A1AP ACTR1A GPX4 TUFM ARID1A ZKSCAN8 CNBP KMT2A SNAP47 VAPB YES1 FECH CDS2 SLC25A19 PABPC4 CS U2AF2 ANKRD17 UBR5 FTL PLD3 XRN1 PPA1 CKAP4 DYNC1H1 CSRP1 SND1 SNRNP200 TKT NUBP2 LRRC59 JUP IRF2BP2 ITPR3 LMAN2 CRTC3 NIP7 SLC25A1 PPP6R3 PMS2 NARS1 AP3B1 HSD17B12 PARP1 SRSF10 CSTB MYEF2 KIF7 RAB5B GARRE1 LYN GPI CTTNBP2NL DNAJB6 RPS26 NOP53 CSTF3 NSRP1 SRCAP METTL17 SRSF9 CTPS1 SMARCA5 WDR1 SDHB PRPF40A GBF1 LONP1 DCTN4 CPSF2 HADHB TCP1 MAP7 LRCH2 IKBKB AP2A2 GAS2L3 COXFA4 RPN1 TECR GLRX3 MRPL40 RPS27 CFL1 PISD MAP7D3 NXF1 COQ8B GARS1 SH3BGRL3 CNDP2 RPS3 GMPS NUCLEOLIN HMGA2 PSMD8 KRT19 ZNF638 DIAPH1 CAD G6PD MOGS CTNNB1 NUFIP2 LARP4B KRT2 PEX14 MAP1A RARS1 TES IRF2BP1 STRAP GET3 MRPL16 P4HB NCAPG2 SSR3 F5 MRPL11 HADH ALDH3A2 HACD3 VPS18 UTRN HBD RICTOR CDK12 GOLGA2 SYNCRIP DHX37 PSMA2 XPO1 CDKAL1 EEF2 NIPSNAP1 NME2 MRPS35 AHNAK FYN ALDOA KDM1A RPL11 BAZ1B SART1 TTLL12 ARF4 NF2 PAICS RACK1 NOP16 CHAMP1 RPRD1A MARK1 MRTO4 COBL SCO1 PTDSS1 PTPRG CDK1 QPCTL TUBGCP2 ELAVL1 PDCD2 CYC1 LETM1 ZNF318 LRPPRC STRN4 SNRPA1 MRPS18C TRIM25 CDC27 SNRPG NAP1L1 ATP5MF ADRM1 ILF3 PTDSS2 SDCBP BARD1 GRSF1 FOXRED1 TRIOBP SATB1 RBM4 HDAC1 THYN1 PABPC1 RBM10 PRDX2 HNRNPA1 NPEPPS BAG3 NXN ACTR10 MACF1 ITCH MIB1 EXOSC10 RPS3A ARMCX3 ASCC3 EXOSC2 KPNA4 TMEM43 DHX8 COASY SMARCD2 YTHDF3 PSMD14 DYNC2H1 SSH2 ARCN1 ESYT1 UCHL5 AAMP MTA2 ILK FUS TMEM33 DDX17 DNAJB11 TAGLN2 HNRNPC GTPBP4 MDH1 ETFA CHERP CPSF3 MRPL3 SEH1L PRKAR2A RBM4B ZNF629 PARD3 CDC50A GPATCH8 PPP1CC ATP6V0A1 VDAC2 RPL28 IK DICER1 TMED2 PHF6 MMS19 ALG12 AMOT DDX28 CALR ITPR1 CAPZB MLH1 MRPS26 CAPRIN1 TMEM205 NCKIPSD PPP1R12A DIS3 PIP5K1A WIZ EIF2S2 ANXA2 NOP14 ZNF326 FRYL IQGAP1 FKBP3 TLE3 NCBP1 DDX42 COPG1 SCAF11 UGGT1 HNRNPLL MTOR EED KAT7 ESRRG PPIL1 PKM ZNF185 MAPRE1 EIF2S3 HNRNPUL1 CAMSAP3 EIF2B4 KRT80 FARP1 USP11 RTCA MYO6 RPL32 CSTF1 DDX49 SMAD4 SHROOM2 RPS27A AIMP2 SEPTIN9 CCT8 PKP3 TMED9 GNAI3 TPM2 RALA EFTUD2 DNAJC10 KIF1C NDUFA13 SMC1A CKB USP39 NOL6 KPNA6 DGKE NUMA1 NCAPD3 EIF4G1 UFL1 MYL12A FKBP5 PSMD13 NDUFA10 GOT2 LDHB PTBP1 EIF5B C19orf47 RELCH PDHB POGZ TTC28 DNM2 SRRM2 GLUD1 GNL3 CDH2 JCAD BTF3 DDX46 PCNA MAIP1 HUWE1 SLFN11 EDC3 H1-4 H2AZ2 CALML3 TEX10 TASOR GSTO1 MAP2K2 POLD1 ATP5F1C UBXN1 HAUS6 COPS2 LIN28B RANGAP1 SF1 SF3B1 CALU SFPQ EMG1 RPUSD4 EDF1 RAB7A FLNA WASHC5 EIF3G BZW1 RPL21 DDX1 TSC1 SNX6 FLNB NOM1 EIF4G3 GJA1 DNAJC13 RTCB EIF3CL CAMK2D PRPS1 IPO5 HOXC6 SRP54 MAD2L1 TPM3 EWSR1 SENP3 DYRK1A NELFB PPIL3 AP1G1 GID8 P3H1 CNOT1 XRCC5 HEATR1 RFC2 MRPS9 ADH5 AFAP1L1 NSUN2 ARF6 HSPA5 PSPC1 ARMH3 RIC8A MAP1S ME2 GTSE1 CCDC50 H2BC12 TMOD3 CDK9 INTS1 TCOF1 NEMF CBX1 SEPTIN6 MARCKS MTCL1 AIF1L ZFR RBM22 SEC62 NME1 RPL22 YWHAZ TUBB6 GNPAT GRWD1 PAXIP1 MAGED1 UMPS NDUFA9 SLC25A13 NOC3L SNRPA MTA3 BLVRB DSTN ATIC TMOD1 MAP4K4 PSIP1 CUL3 MYO1E PREB SORBS2 MTPAP CAP1 ENTR1 RAD23A PPM1F SCIN POLRMT FMNL2 TPRN ELOC DEK SETD2 CRACD MRPS11 MRPL9 SKP1 DCTN2 LUC7L2 KIAA1671 CCT7 TRIM28 COX6C RBMXL1 NIFK PHF14 TARS1 PRPSAP2 RFC4 EPRS1 CAND2 KIF5B ATP5PB DCAKD FAF2 CDC20 ATP2A2 PGM3 ARL1 SPICE1 DGCR6 LMNA NOL10 RPL5 COPG2 ECD CUL2 RAD23B EFHD2 EXOC6 HEATR3 ATP5ME MYO10 EXOSC6 UBE3C USP6NL ARPC4 CASK ATXN10 IQSEC1 NSDHL DDX54 NUDT21 PPP1CB SMC6 MYO9B ARGLU1 PROX1 OTUD7B KRT13 GTF2I CTNND1 HRNR TRIP6 PSMD10 DMAP1 LRRC47 PCBP1 RPA1 CHLSN LRCH3 SUPT16H RPL18 PLOD1 MRPL17 MACROH2A1 NDC1 PDIA3 RPL3L MICOS13 HNRNPUL2 SH3GLB1 PLEKHG3 COPB2 GANAB SLC25A3 PGAM5 HPRT1 TOMM20 PRRC2C GALK1 ESYT2 CD2BP2 SLC3A2 CNP RAN CPSF4 RBFA GATD3 RAB11FIP1 ARL3 MISP3 CREBBP SFXN4 COMT SPART PGM1 CYB5R3 TMEM126A SF3A2 FHL1 CNOT2 AQR IMMT DHX9 SLC25A17 RAE1 ELP1 PRRC2B CAND1 DHX15 RAF1 RNF113A GNAS SEPTIN7 CAV1 ANKRD28 HOXA5 ARPC1B KRT17 DLAT MOV10 KDELR1 KPNA1 RBM5 ARF3 RPS12 NCOR1 MEIOC SLC2A1 AKAP17A KRT5 EXOC7 SIPA1L2 HSPE1 COPB1 RBM3 VPS35 AFG3L2 TUBB4B GNB1 RPL34 LARS1 TTK PRR11 AHSA1 ARHGEF17 EIF5 SFXN1 MRPS5 IMP4 PFAS HNRNPDL RPL37A NT5DC2 ETF1 MCCC2 ATP5MG GXYLT1 GRB2 PELP1 CIRBP SUB1 HSPA4 TMPO DPYSL3 HMBOX1 SMARCC2 SENP1 RPS4X RPL6 EDC4 WRNIP1 PNO1 PRIM1 ANXA6 CUL4B EPB41 RPL15 URB1 DUT DNTTIP2 SNU13 PPAN PLEKHG1 SSR1 SPAG9 CORO2B SNIP1 NR2F2 MBD2 KPNA3 DOCK7 SPTAN1 SRSF4 CDCA8 PHIP GPD2 LBR SACM1L SKIC8 EPHA2 STAU1 RPF2 RPS5 CAVIN1 UTP15 NDEL1 CAPZA1 FXR2 FTSJ3 ABCD3 LAS1L DCTN3 ALKBH5 BYSL GEMIN5 OGT WDR12 PSMA1 PITPNB ATP5F1B ACAA2 SRSF1 UTP20 KHSRP RPL10A IMPDH2 PSMD11 AFDN ADAR DDX39A APC TBCB GAPDH BCAP31 RNF41 TAF2 PSMA5 IPO9 STAG2 PLK1 TPM1 TRMT2A RPS11 TFIP11 SLC25A5 PSMC3 SEC61B SMARCC1 RAB3GAP2 TMOD2 MTMR1 WDCP SLC25A10 ABHD12 PA2G4 BUD31 ACTR1B HNRNPH2 ZC3H18 DHX36 TXNDC17 RTRAF WEE1 LIMA1 STRIP2 RPL18A PPIG WDR77 KIF13B SNW1 RHOB IARS1 USP7 APPL1 NOL9 OCIAD1 KCNH2 FLOT2 KDELR2 RHOT2 BZW2 MAP3K7 SF3B3 SAFB NUP85 RMDN3 SMARCA1 RFC1 DPM1 PURA RPL7 MSH6 SMAD2 LARP1 ATP12A NUP88 FAM120A POTEF EIF2B5 BAG2 DDX47 SLTM TCERG1 HACL2 WDR18 RECQL KPNB1 LRRC40 RINT1 GTF3C3 MCM6 SEC24B ZNF444 NUP54 SSH1 LTA4H DCAF7 DHX40 MYH10 KIF20B EIF2S1 ATR CERS1 PHF8 TOMM40 CDC73 UBR3 EIF3L DARS1 GLIPR2 AKAP8 TNKS2 DNMT1 TMEM160 RPL4 ZNF687 SLC35B2 DYNLRB1 KPNA2 GSK3B EEF1G RPS2 GNAI2 SNRPD3 SUMO1 DAPK1 TRA2B ATP5F1A DMTN SMARCD3 FLG RAVER1 VPS45 CENPV RPL14 MSH2 IGF2BP3 CUL9 EIF4H DDAH1 ATP5PO BAG4 TSR1 PLS3 SNRNP40 IST1 KHDRBS1 BRPF1 CCT2 ATXN2 RPS15A SIPA1 DYNLL1 SHROOM3 CORO1B MED24 MARCKSL1 HNRNPF PROSER2 POTEI MRPL15 SYNE2 LPGAT1 LIMCH1 PPHLN1 ATXN2L COPA PUM3 SEPHS1 COX5A H1-10 AMOTL1 ATAD3A RPLP2 POLR1B ANXA1 INPP5K CDIPT CYCS RPP30 NUDC PRPSAP1 POR LEMD3 PDLIM5 ZNF512 NUP160 BCR FXR1 RNPEP AIMP1 PPP2R1A KRT6A ANKFY1 TMTC3 ARPC2 YWHAH CLIC4 TCEA1 CHD3 PSMC1 PRKRA YTHDC2 KTN1 POLDIP3 PPP1R13L EIF6 EMD RPL27A YWHAQ SHTN1 XIRP1 LZTS3 ALDH18A1 PRDX3 GOLGB1 LSR ZCCHC8 ERF DOCK6 WASHC4 DBN1 DCTN6 ADD3 RRAS2 ACAT1 TBCD MRE11 TUBGCP3 EIF4B PFN1 CABIN1 MIMS1 NAA10 BUB3 TMEM97 PSMB1 GK NCAPG MAP4 RAB11A APPL2 KCTD3 HNRNPD PIK3C2A H2AX RFC5 IPO8 RANBP2 UBA2 HLTF HNRNPA0 DCTN1 PAPSS2 KIF22 DDX50 RBM14 PRP4K TOM1 PLEKHA7 NDUFA12 CRTAP ABCE1 INPPL1 PPP2CA INCENP PDCD6 PSAT1 CCDC47 SUN2 UPF1 SH3BGRL2 TLCD3A TRMT6 ARF5 EXOSC9 KIF2C CNOT10 MRPL13 ANXA5 RPS19 NOSIP PHB1 STAT1 SUPT6H PCMT1 AP1M1 DYNC1LI1 U2SURP PPP1R12C HSPH1 FGF2 CDKN2A NUP98 CKAP2 DYNC1I2 PALM MRPS10 CKAP5 GSN POTEJ PARK7 CDC42 PRC1 PPP2R2A MFN2 IDH1 CNOT12 SNRPB ESD GNA13 KRT9 LPCAT1 MKI67 RPS20 RAD50 DIMT1 RAI14 ACTC1 DIDO1 ZNF592 UBN2 HSPA2 UTP11 SUPT5H EHD1 CDC5L HDAC2 RAB6A GNB3 PTK7 OSBPL10 STK4 DVL2 PDIA6 NEDD4L CTSD RHOC CIAO2B ABLIM1 ACSL4 PLOD2 EPN1 PRKCSH ARHGDIA S100A11 VAPA TRIO SRSF5 CISD2 ZMYM3 RPN2 ERBIN RCN1 MTREX SMG6 HNRNPK RRP12 OTUB1 LEMD2 GALNT2 ZMYM4 PCYOX1 RPL23A NUP188 XAB2 RBM28 AURKB STT3B SRPRA RAD54L2 CACTIN TNPO3 ST13 RPL23 ZNF574 YWHAG PATJ COG5 WDR26 COMTD1 RAB10 SRSF7 DCD CEBPZ TUBA1B INTS6 PHKA2 HSPA8 ITPRID2 BRIX1 AIFM1 MAP1B UBR4 SAR1A PDLIM1 PTPN23 RNF213 CTBP1 TNPO1 CDCA5 SCO2 FEN1 SAE1 PRDX6 RPS15 TM9SF3 RBBP4 DHX30 PSMD1 ZNF512B RAP2C POLR3A SEC23B TUBA1A PLS1 PRDX5 SPEN MRPL36 LCP1 MAGT1 OPA1 DENND2A PPFIBP1 RPL9 SMCHD1 ACO2 XPO7 SRSF8 MRPS23 MPRIP LMF2 HIRA ATP5F1E GPHRB COMMD4 PSMC2 IFT172 PTRH2 DNAJA1 H1-2 NDUFA5 DMXL2 MRPL37 SEC13 USP10 NEFL TOM1L2 HNRNPU ACAP2 ACTN2 SLC25A11 USP5 SNRPE WDR43 HSPD1 FASTKD5 WDR75 MYO1B PPFIA1 KRT74 LTN1 SLC25A12 CCT3 HOXB9 RPL13A MTCH1 STAT3 MSN POM121 IDH3B CALD1 CBX5 TRIP13 COX15 LMAN1 CHTF18 ACOT9 ATP1A1 AP2B1 FIP1L1 TOP2B ARHGAP35 GEMIN4 CSE1L GDI2 KIF23 NUP205 CRKL NOLC1 HNRNPM GPATCH1 XPO5 DHCR7 NDUFB10 MYH14 GIGYF2 FARSA TTF2 CTR9 WARS1 DDX6 U2AF1 EIF4A3 LRCH1 MAP2K3 RNMT PDCD6IP MAGOH CARD10 RBBP7 LRRFIP1 RAB1A DNAJC7 YBX1 OGA FGD4 PGD LIMD2 EIF2D CBX3 RABL6 SDHA WDR11 AP2A1 SART3 MAPRE2 EIF3E NEXN OLA1 MYO5A SEC23A ASF1A TTC7B TXNRD1 FANCI SPCS3 ARPC3 PALS2 VKORC1L1 ACSL3 GPX1 AAR2 ARMC6 PYGL DOCK8 PLRG1 FLNC PWP2 GSTP1 PAF1 EPB41L5 ATAD3B SFSWAP TP53 CUL1 PRPF19 PAWR ILF2 CRIPT PNP PPP1CA PSMD6 RPSA TWF2 RPS28 SMC3 CSNK2A2 AHCY TUBB2A PLEKHA5 SH3BGRL SNRPB2 NCAPD2 HSPA6 MYL6B RBM15B TWF1 YME1L1 SACS CCDC8 NIPBL KAT2A PSMC6 AGO3 GHITM PEBP1 EBNA1BP2 CPSF7 CCT4 PPP3CA MCM7 WDR5 TALDO1 TOMM7 DKC1 AFF4 XRN2 MRPS34 MCM2 ANLN RAP1B ARHGEF7 OXCT1 MRPS27 SSB NSA2 ANAPC5 YARS1 CNOT8 NAT10 H1-0 SHMT2 NBAS G3BP1 ZNF644 NOP56 POLD3 GNAI1 TMX3 ABRAXAS2 MTA1 IPO7 DDX21 SERBP1 DDRGK1 VPS26A PSMD12 HNRNPA2B1 TOPORS ANK2 COIL TLN2 KIDINS220 HMGA1 CXXC1 CCAR2 YKT6 RC3H1 MAZ NBN SMPD4 RANBP1 SNRPD2 RPS23 ZNF146 P4HA2 PSMA6 COPE PRKAB1 H2BC21 PPM1G EEF1A1 EXOC1 API5 CLTC RBM42 TBC1D10B RBM39 MYO1C XRCC6 GTF3C1 APAF1 WDR33 AKAP13 MORF4L1 RPS13 RPL37 SLC25A4 RPA3 SMS KLC4 PFKP TJP2 SPAG5 HNRNPAB TDRKH ECPAS RALY MAP7D1 LRCH4 STT3A FBXO7 JAK1 LAMTOR2 HSP90AB1 RPL36A ABCB7 ELOB UNC45A INTS5 STOML2 ASCC2 RPL12 SF3A1 SRP72 SEC11A LATS1 SF3B2 MRPS7 UHRF1 SHKBP1 SMU1 CTSB MCM3AP RADX MRPL28 NFKB2 KRT14 ZNG1C SEC63 SGPL1 SENP2 SRRT CDC23 RPL19 STARD3 SET DIPK2A CORO1C WDR3 SNRPD1 PKP4 GIPC1 MDH2 UPF3B KRT16 PGRMC1 BASP1 PKP2 PGRMC2 SRM RBM27 TUBB3 PTMA CTNNA1 ATP6V1A VPS33A EPB41L2 MYH9 EIF3D PHGDH MCAT KIF2A SYMPK HSP90AA1 HNRNPH3 SPECC1 BMS1 DNAAF5 SSRP1 PRKDC PPP1R9A TXNDC5 RPLP0 SPCS2 DYM MYL6 MED23 HBS1L VPS29 POLR2B OXSR1 DNAJA2 ATM SSR4 SETX DGCR6L TRIM37 ANTXR1 EP400 HMGB1 PARP14 MARK4 RHOA BCL7C PALLD RDX SERPINH1 AHCTF1 HERC2 CSTF2 TAB2 TOP2A PSMB2 FUBP3 ABCF2 SAMM50 AP3D1 HECTD3 BAIAP2L1 RSL1D1 PDS5B SACK1B PBRM1 MFAP1 PGK1 ENAH THADA ANKHD1 TRIP4 CLASP1 HEATR6 PRMT5 MORC4 ARPC5 ZC3HAV1 MYO5C MYL9 NF1 MICAL3 NPM1 SERPINB2 RP2 HMGB2 DCXR NUP107 PIK3C3 WAPL HSPA4L PRDX4 KLF16 CCNY MRPL4 CHCHD3 CFL2 PES1 RPL24 LMO7 CNN3 STIP1 RBM25 MGST3 SRPK1 AKT2 SF3A3 DDX23 DDX41 SAP18 GSE1 RPL36 CORO2A RAB9A PSMC5 SRRM1 SRP68 BTAF1 POLR2E THAP11 NUP155 ABT1 PDS5A G3BP2 SLIRP LUC7L3 RPS7 PUM1 NDUFV2 RNF2 LGALS3BP MRPS30 OCRL PSMD2 FLYWCH1 CHD4 RAPGEF6 FHOD1 DSP SAMD4B ATP5MK KARS1 TBL2 PRPF4 MCM3 PDCD5 EIF1AX NONO SEC61A1 STK39 EMC1 TRA2A MYLK FMR1 FARP2 RPL35A NIPSNAP2 NOL7 TANC1 ACTBL2 TIMM50 CAPN2 NKRF COQ8A PPIB MTMR2 BCAS2 MYO3A GNB2 LARP4 ACTR3 NCKAP1 SEPTIN8 PRPF3 SMARCA4 XPOT SIPA1L1 RTF1 RAB32 CKAP2L RPL17 SELENOH TUBG1 QARS1 ARPC1A DST FARSB EZR TPX2 NOC2L EXOC2 ACTL6A LLGL2 SNRPC CPSF6 CSDE1 ITGB1 RUVBL2 RAD51C TUBA1C LAD1 THOC2 STRBP C19orf53 MARK2 WNK1 FN3KRP DDOST DRG1 MCM4 PEAK1 REXO1 TBC1D2B EXOC4 NCLN UTP14A STK26 KRT10 GLO1 SACK1D KRT18 VCP CALM1 IRAK1 TUBA8 MTR CHCHD6 HEATR5B TCF25 GPS1 GNA11 RRP1B GTF3C2 ADD1 TRRAP YTHDF2 EML4 UBA1 CLGN TXN CHSY1 SMARCAD1 UBE2L3 DDX3X PHLDB2 GPATCH2 PDLIM7 PARL AKAP12 CCT5 TLN1 THRAP3 GMDS PGAM1 LUC7L PSME3 CDC42BPB CUL7 SPTBN2 MYO9A TTC27 NTPCR MRPL24 CIT ACTG1 CCNT1 GTPBP1 TBL3 PRPF6 NAMPT ERLIN2 APMAP TOP1 PSMA7 VIRMA PSMD3 EIF4E2 SNTB2 TOR1AIP1 MSI2 ITPR2 UACA PCBP2 UBAP2L OCIAD2 CNOT9 PLEC ZBTB5 PPFIBP2 HSD17B10 MRPL12 SRP14 LIG3 LZTS2 CLTA IRS4 PYCR2 IFI16 AARS2 FKBP4 RPL8 SCAPER HDLBP SEC24C MBD3 MYBBP1A FSCN1 GAK FKBP8 TXNDC12 MSI1 BRAT1 ACLY RAB5C EEA1 CPNE3 TUSC1 DNM1 ARHGEF11 STUB1 ENO1 GOSR1 ARHGAP32 CCDC86 CEP170B DNM1L NLE1 EPB41L3 RPS8 MRPL41 KIF20A C2CD5 SRSF3 ZMYND8 HP1BP3 RPL29 SETD1A TPR SNRNP70 EIF4E RBMX NOP58 ESRRA DBR1 YWHAB TRAP1 TOE1 IGF2BP1 EIF3H SARS1 OSBPL8 CSRP2 TMED10 ATP5PD H1-3 SYNE1 MATR3 SUMO2 TPM4 HNRNPA3 CXADR ALDH7A1 EXOC5 EIF2AK2 KRT1 GADD45GIP1 MRPS25 DHRS7B KRT8 ACTR3B GFPT1 RRM2 AP3M1 TNRC6B SMC2 LRRFIP2 RPL38 AASDHPPT DAZAP1 CCT6A BCLAF1 RPRD1B OAT SPIRE1 PPIE RBM8A SIPA1L3 ITPKB ARHGEF12 PSMB4 PTCD3 TUBB2B RPS27L EIF3A DENND2B VCL DDX5 MARS1 GTF3C4 TXNL1 RCN2 PFKL LTV1 KDM3B ZC3H15 ZC3H11A USP15 YBX3 PPP1R12B H2AC20 EIF4A1 DBNL RPL13 NUP214 KIF14 MACROH2A2 DNAJB1 PHB2 PDCD11 RACGAP1 HCFC1 EFHD1 MVP MRM3 MCM5 SVIL RBM15 MED1 VPS51 RPL26 SKIC3 TFAM SIN3A NDUFS7 CAPZA2 NUP153 MRPL47 ARAP3 UQCRC2 DDX18 NUP133 RPL10L ARHGEF1
Column: mmc1.xlsx-Run_1_-_Raw-Ensembl_Gene_ID

Paper: PMC11284683 (part 1 of 4)
